Paper: PMC12423998
Gene lists read by software from the paper's tables and supplementary files (Rummagene). Names were converted to human gene symbols, whatever the organism studied; row order is not kept.

Column: ijvr-26-59.nxml-Table_4-Nearest_gene
Genes (11): SHTN1, ITGB1, IKBIP, FASTK, RAMP1, SLC4A2, TMTC1, ANTXR2, PCDH17, TSPAN18, SEMA3D

Column: ijvr-26-59.nxml-Table_5-Gene_symbol
Genes (11): TMTC1, ANTXR2, SHTN1, IKBIP, RAMP1, FASTK, TNN, TSPAN18, ITGB1, SLC4A2, SEMA3D
